Paper: PMC9740781
Gene lists read by software from the paper's tables and supplementary files (Rummagene). Names were converted to human gene symbols, whatever the organism studied; row order is not kept.

Column: ijms-23-15289.nxml--Channel_Subunit
Caption: and seek optimal thermal conditions [29]. The main characteristics of thermo-TRPs are summarized in **Table 1**  Different members of the Thermo-TRP and their main characteristicsTRPV subfamilyTRPV1TRPV2TRPV3TRPV4TRPM subfamilyTRPM2TRPM3TRPM4TRPM5TRPM8TRPA subfamilyTRPA1TRPC subfamilyTRPC5
Genes (11): TRPA1, TRPC5, TRPM2, TRPM3, TRPM4, TRPM5, TRPM8, TRPV1, TRPV2, TRPV3, TRPV4
